Paper: PMC8015054
Source: Rummagene, which extracts columns of genes from supplementary tables. Genes are given as human symbols even where the study used another organism, and not in the table's order.

Column: 12917_2021_Article_2793.nxml--Gene
Caption: published sequences in Genbank and using ClustalW multiple sequence alignment (available at www.ebi.ac.uk) (Table **2**)  Primer sequences used for qRT-PCRSCXACOL1A1COL3A1COMPRUNX2SPARCALPSOX-9COL2A1ACANCOL10A1EF1α
Genes (9): ACAN, COL10A1, COL1A1, COL2A1, COL3A1, COMP, RUNX2, SCX, SPARC
